Paper: PMC9563124
Gene lists read by software from the paper's tables and supplementary files (Rummagene). Names were converted to human gene symbols, whatever the organism studied; row order is not kept.

Column: 13148_2022_1346_MOESM2_ESM.xls-list_of_diffMeth_promoter_regi-Gene_name; 13148_2022_1346_MOESM2_ESM.xls-list_Hyper_methlyated-Gene_name; 13148_2022_1346_MOESM2_ESM.xls-list_Hypo_methylated-Gene_name
Caption: the hyper and hypomethylated genes and taken as input for generating the heatmaps (Fig. **2**)  Additional file 2. Supplementary Table 2: Differentially methylated promoter level
Genes (1464): A1CF AAAS ABCA4 ABCB11 ABCG1 ABI3 ACAP1 ACOD1 ACP3 ACP5 ACSL4 ACSS2 ACTA1 ADAM28 ADAM33 ADAMTS14 ADCY5 ADGRD1 ADGRF1 ADGRL2 ADORA1 ADORA3 AFF3 AGAP2 AGBL2 AGGF1 AHNAK AIF1 AIFM1 AIFM2 AIRE AK1 AK3 AKAP10 AKAP14 AKAP6 AKTIP ALAS2 ALLC ALOX5AP ALPK2 AMBN AMMECR1 AMOT AMPD2 AMZ1 ANGPT1 ANGPTL1 ANGPTL2 ANKRD22 ANKRD55 ANKRD65 ANKRD7 ANKUB1 ANPEP ANTXR2 ANXA2R AOAH AOC2 APBB1IP APEX2 APH1B APLNR APOBEC3A APOBEC3B APOBEC3C APOBEC3D APOBR APOL1 APOL3 APOL6 AQP5 ARAF ARAP3 ARHGAP29 ARHGAP30 ARHGAP36 ARHGAP40 ARHGDIB ARHGEF2 ARL11 ARMCX1 ARMH2 ARPC1B ARRB1 ARSG ARSI ART4 ASB4 ASB5 ASB9 ASCL4 ASIP ASPDH ASPN ATG4A ATP10B ATP1B2 ATP2C2 ATP6AP1 ATP6V0D2 ATP6V0E2 ATXN3L AVPR2 AWAT1 AZU1 B3GALT2 B3GALT5 B3GNT5 B3GNT8 B3GNT9 B4GALT3 BACH1 BANP BATF2 BCAM BCAR1 BCKDK BCL7C BCO1 BEST1 BEX2 BIN2 BLTP1 BMERB1 BRD3OS BRICD5 BRINP1 BRS3 BRWD3 BST2 BSX BTBD19 BTBD3 BTK BTLA BTN1A1 C10orf71 C10orf90 C10orf95 C11orf21 C11orf96 C12orf76 C16orf54 C17orf107 C19orf33 C1GALT1C1 C1QTNF1 C1QTNF5 C1orf198 C2orf80 C3AR1 C3orf49 C4orf36 C9orf50 CABCOCO1 CACNG6 CALHM4 CALN1 CAMK2A CAMK2B CAPN13 CAPN2 CAPS CAPZA2 CARD6 CARMIL2 CASP10 CASP12 CASP8 CASS4 CATSPERB CAVIN2 CAVIN3 CBFA2T3 CCDC141 CCDC177 CCDC8 CCDC88B CCER2 CCKAR CCL19 CCL22 CCL23 CCL3 CCL4L1 CCR10 CCR2 CCRL2 CD101 CD177 CD2 CD200R1 CD247 CD248 CD28 CD300E CD300LB CD300LF CD37 CD38 CD48 CD5 CD52 CD53 CD6 CD69 CD74 CD79A CD84 CD93 CDC42EP3 CDH3 CDH9 CDHR2 CDHR4 CDK5R1 CDKL1 CDKN1A CDKN1B CDX4 CEACAM21 CEBPE CECR2 CELF2 CENPI CEP85L CETN2 CFAP251 CFAP73 CFAP92 CFH CFP CHAT CHI3L2 CHMP4C CHMP7 CHORDC1 CHRM5 CHRNA1 CHRNB4 CHST7 CIB3 CIDEB CIITA CIMIP4 CIMIP5 CIMIP6 CIRBP CKAP4 CLCF1 CLCN4 CLDN14 CLDN20 CLEC11A CLEC12A CLEC14A CLEC19A CLEC2B CLEC4A CLEC4E CLEC6A CLEC9A CLIC2 CLIP3 CLK3 CLMB CLN8 CLNK CMKLR1 CMTM3 CMTM7 CMYA5 CNDP1 CNTFR CNTN6 COL11A2 COL16A1 COL1A1 COL1A2 COL3A1 COL4A2 COL6A3 COL9A3 COLEC10 COLQ COPS5 COQ8B CORT COX6A2 COX7B CPA6 CPED1 CPLX4 CPQ CPSF4L CPXM2 CRACR2B CREB5 CRTAM CRYBB2 CRYGA CRYM CRYZ CSF1 CSF3R CSRNP3 CST7 CSTA CTAGE9 CTRB1 CTSZ CTXN3 CX3CL1 CXCL10 CXCL8 CXCR1 CXorf65 CYBA CYBRD1 CYP2E1 CYSLTR1 CYTH4 DAPP1 DBNDD1 DCK DDR1 DDX1 DDX3Y DEF6 DEFA4 DEFB113 DENND2A DGAT2 DHRS4 DIABLO DIO2 DKK2 DLC1 DLEC1 DLEU7 DLG1 DLK2 DMBT1 DMXL1 DNAAF6 DNAH10 DNAH5 DNAI1 DNAJB6 DNASE1L3 DOK2 DPP6 DSCAM DSG3 DYNLT4 DYSF EBI3 EBLN1 EBP ECM2 EDA2R EDNRA EEF1A1 EFCAB12 EGFL7 EHBP1L1 EHD1 EHF EIF1AY ELF4 ELK1 ELMO3 ELOVL1 ELSPBP1 EML1 ENDOU ENG ENO2 ENOX2 ENPP2 EPCAM EPGN EPN3 EPSTI1 ERAP2 ERC1 ESPNL ESRRB ETS1 EVA1B EVI2B EXOC3L2 EXOC6 EXOC7 F2RL3 F8A1 FAAH FAAH2 FABP3 FABP4 FABP7 FAM124B FAM163B FAM174C FAM178B FAM184A FAM217A FAM43B FAM47C FANCB FAS FBXO2 FBXO27 FBXW10 FBXW10B FCER1G FCGR2A FCHSD1 FCRL6 FDXACB1 FERMT3 FEZ1 FFAR3 FGF12 FGF20 FGL1 FHIP2B FLRT1 FMOD FNDC11 FNDC9 FOXO4 FRRS1 FRRS1L FSBP FSCN3 FUT7 FUT8 FXYD3 FXYD5 FXYD7 G6PC2 GAB3 GABRG1 GAGE2E GALNT17 GALNT3 GAPDHS GARIN5B GBGT1 GBP1 GBP3 GBP4 GBP6 GCA GCSAM GDF15 GDPD2 GFAP GHRL GIMAP1 GIMAP2 GIMAP5 GIMAP6 GIMAP7 GIMAP8 GINS3 GJA4 GJC1 GJD3 GK GLRX GM2A GNG11 GNG2 GNG3 GNG4 GNG5B GNGT2 GNL3L GP5 GPD1 GPKOW GPR132 GPR151 GPR17 GPR171 GPR179 GPR183 GPR20 GPR22 GPR31 GPR37L1 GPR52 GPR62 GPR65 GPR75 GPR75-ASB3 GPR88 GPX4 GRAMD1B GRAP2 GREB1 GRIK2 GRIN2C GRIP1 GRIPAP1 GRM5 GRM7 GSDMA GSPT2 GSTA3 GSTK1 GSTM1 GSTM2 GSTT4 GTF2IRD2B GYS2 GZMA H1-1 H3C6 HAAO HAMP HAUS7 HBS1L HCCS HDAC6 HEMGN HEPACAM HEPH HEPHL1 HES3 HES5 HEYL HGD HHIPL1 HK3 HKDC1 HLA-DMB HLA-DPA1 HLA-DPB1 HLA-F HMGA1 HMHB1 HNRNPA1L3 HNRNPH1 HNRNPH3 HOPX HORMAD2 HOXA4 HOXA5 HOXB1 HOXB3 HOXB4 HOXB6 HP HPGDS HPR HRCT1 HRH4 HSF5 HSFX1 HSPB3 HTR3B HTR3D HTRA4 HUWE1 HVCN1 ICAM2 ICAM4 IDO1 IFI16 IFI30 IFIH1 IFIT3 IFITM1 IFITM3 IFNA14 IFNA2 IFNK IFRD1 IGFLR1 IGLL1 IGSF22 IKBKG IL10 IL10RB IL13RA1 IL17B IL17D IL17RE IL18 IL1R1 IL1R2 IL1RAPL2 IL21R IL23A IL2RA IL2RG IL36R IL6R INPP5D INPP5J INSYN2B INTS1 INTS6L IPCEF1 IQCF2 IQCK IRAK1 IRF7 IRS1 IRX2 ISG20 ISLR ITFG1 ITGA10 ITGA2B ITGA4 ITGAL ITGAX ITIH1 ITIH6 ITM2A ITPKB ITPRIPL1 IZUMO1R IZUMO2 JADE3 JAK3 JAML JCAD JPH4 KALRN KANSL3 KCNA2 KCNAB1 KCNAB3 KCNIP3 KCNJ13 KCNJ14 KCNU1 KDM4C KDM5B KERA KIAA0040 KIAA1210 KIF12 KIF4A KIR2DL1 KLF7 KLHDC8A KLHL1 KLHL34 KLHL6 KLRK1 KRABD4 KRT1 KRT10 KRT222 KRT33B KRT36 KRTAP12-3 KRTAP19-8 KRTAP27-1 KRTAP29-1 KRTAP5-1 KRTAP7-1 KTN1 L1CAM LAG3 LAGE3 LAIR1 LAMA2 LAMB2 LAMP2 LAS1L LAT LBX2 LCK LCNL1 LCP2 LDHB LDHD LDOC1 LGALS1 LGALS12 LGALS8 LGALS9B LGALS9C LGI1 LGI4 LGMN LHCGR LHFPL2 LILRA4 LINGO4 LIPE LNX1 LOXL2 LPIN1 LPL LRFN3 LRIT1 LRIT2 LRP1B LRRC15 LRRC24 LRRC43 LRRC49 LRRC70 LRRC8C LRRN3 LRRTM2 LRTM1 LSM6 LSP1 LST1 LTB4R LTC4S LXN LY6G6C LY6K LY9 LY96 LYL1 LYVE1 MAB21L2 MACC1 MAGED1 MAGED2 MAGEE1 MAGEE2 MAGIX MAGT1 MAMDC4 MAMLD1 MAP3K15 MAPK13 MAPK6 MARCO MARVELD1 MBNL1 MBNL2 MBNL3 MBOAT4 MBTPS2 MCAM MCC MCEMP1 MCF2 MDFIC MDK MEAK7 MEF2A MEF2C MEGF11 MEOX1 MFNG MFRP MFSD6 MGAT1 MGAT3 MGAT4C MGP MGST2 MIA2 MICAL1 MICAL2 MICU2 MIDEAS MIDN MINAR2 MKRN2OS MKRN3 MMAA MMP23B MMP26 MMP9 MMRN1 MMRN2 MNDA MOB2 MOG MOS MOSPD2 MPEG1 MPG MPHOSPH9 MPO MPP4 MRI1 MRPL34 MRPL48 MS4A14 MS4A7 MSGN1 MSL3 MST1R MSTN MTM1 MTMR11 MTMR2 MTMR7 MVB12A MX2 MYBPHL MYCBPAP MYCT1 MYL10 MYL4 MYL9 MYLK4 MYO18A MYO1F MYO1G MYOM2 MYOT MYT1L MZB1 NAALADL2 NAGK NANOGP8 NAPEPLD NAT8 NAV3 NCF4 NCKAP1L NCKAP5 NCOR2 NDEL1 NDRG1 NDST4 NDUFA1 NDUFAF3 NEBL NECTIN3 NEDD9 NEK8 NEU4 NEUROD6 NEXMIF NFAM1 NFATC4 NFIA NFIB NFKBIL1 NFKBIZ NHLRC4 NHSL2 NIBAN3 NKG7 NKIRAS1 NKIRAS2 NLRC3 NLRC4 NLRP1 NLRP12 NLRP13 NLRP3 NLRP7 NMI NOL3 NPPB NPR2 NR2F2 NR3C1 NRBP1 NRIP2 NRN1L NRSN2 NSD1 NSDHL NSRP1 NTF4 NTMT1 NTMT2 NTRK1 NTS NUCLEOLIN NUMB NUP62CL NWD1 NXT2 NYAP2 OAS1 OAS2 OASL OCRL ODF4 OGN OGT OLFML1 OMG OPHN1 OPLAH OPRM1 OR11H7 OR1L4 OR2B6 OR2F2 OR2L2 OR4K1 OR4K13 OR4K15 OR4N5 OR52D1 OR52E8 OR52K2 OR6K3 OR6Q1 OR7G3 OR8D4 ORAI3 OSM OSTN OXTR P2RX1 P2RY13 P2RY4 PABIR3 PABPC1L2B PAMR1 PAQR6 PAQR8 PARP10 PARP15 PARVB PARVG PCARE PCDHGA12 PCDHGC5 PCK1 PCSK1 PCSK1N PCSK6 PCYOX1 PDCD1LG2 PDE1A PDE4D PDE4DIP PDE7B PDE8B PDGFRB PDIA5 PDPN PDZRN3 PEAK3 PECR PES1 PFKFB1 PGAP6 PGLYRP1 PHACTR1 PHC1 PHF2 PHF6 PHYHD1 PICALM PIERCE1 PIGQ PIK3R6 PIP PITX1 PLA2G12B PLA2G2A PLA2G2C PLAU PLCB2 PLEKHG1 PLEKHN1 PLIN2 PLP1 PLPP7 PLSCR1 PLXNA3 PM20D1 PMP2 PNMA8B POMGNT1 PON1 PON3 POP4 POSTN PPARGC1A PPFIBP2 PPP1R2C PPP1R3F PPP2CB PPP2R2B PPP2R3A PPP3R2 PPT2 PRAM1 PRCC PRF1 PRG2 PRICKLE3 PRKD1 PRKD2 PRL PRMT8 PROCA1 PROCR PRPS2 PRR15 PRR18 PRR33 PRR5L PRSS53 PRSS54 PRSS57 PSKH2 PSMD10 PSMG3 PSTPIP1 PTGER1 PTK6 PTP4A2 PTPN22 PTPN7 PTPRC PTPRCAP PTX4 PVALEF PVRIG PXYLP1 PYCARD PYHIN1 PYROXD2 QNG1 QPRT R3HCC1 RAB19 RAB27B RAB33A RAB35 RAB40A RAB42 RAC2 RACK1 RALGDS RAMACL RAP1A RAP2C RAPGEFL1 RASAL3 RASGRP3 RASGRP4 RASSF1 RASSF10 RASSF3 RAVER1 RBM47 RBP2 RBP7 RCSD1 RDH12 RECK REM2 RETN RFFL RGS18 RGS4 RHBDD2 RHBDF1 RHCG RHNO1 RIIAD1 RIMBP3 RINL RIPOR2 RIPOR3 RIT2 RLBP1 RLIM RNASE6 RND3 RNF112 RNF125 RNF135 RNF148 RNF207 RNF212B RNPEPL1 ROCK2 RP1L1 RP2 RPA3 RPH3A RPL36A RPL36A-HNRNPH2 RPL39 RPL4 RPS4Y1 RPS4Y2 RPS6KL1 RSPH10B RSPH6A RTKN RTL4 RTL8A RTP1 RUNX3 RXFP4 S100A10 S100A11 S100A9 S100Z SALL4 SAMD9 SAMD9L SASH3 SAT1 SATL1 SAXO5 SCG3 SCG5 SCGB3A1 SCHIP1 SCIMP SCN7A SCNM1 SCNN1A SCO1 SCOC SEC14L1 SEC16B SECTM1 SEL1L3 SELENOI SELPLG SEMA3G SEMA4G SERPINA12 SERPINB1 SERPINB10 SERPINE1 SERTM1 SESTD1 SETD7 SFRP1 SFRP4 SFTPA1 SH2D2A SH2D3C SH3PXD2A SH3TC1 SHANK2 SHROOM4 SIAH3 SIGLEC12 SIGLEC6 SIGLECL1 SINHCAF SIPA1 SIRPB2 SIRPG SIT1 SKAP1 SLA SLA2 SLAMF1 SLAMF6 SLAMF7 SLAMF8 SLC10A6 SLC12A4 SLC15A2 SLC15A3 SLC16A1 SLC16A2 SLC17A1 SLC17A9 SLC19A1 SLC22A23 SLC24A2 SLC24A4 SLC25A18 SLC25A53 SLC26A11 SLC26A9 SLC29A4 SLC2A14 SLC2A4RG SLC34A2 SLC37A3 SLC38A8 SLC38A9 SLC39A12 SLC44A5 SLC5A5 SLC67A1 SLC6A12 SLC8B1 SLC9A7 SLC9B1 SLC9C2 SLCO1B1 SLCO2A1 SLFN12L SLITRK2 SLPI SMAD1 SMC6 SMIM10 SMIM18 SMIM45 SMOX SMS SNCG SNX20 SNX31 SOAT2 SORBS2 SORBS3 SOSTDC1 SOX10 SOX5 SOX6 SP100 SP110 SP140L SPACA5 SPANXD SPARCL1 SPART SPATA12 SPATA31F1 SPATA9 SPATC1L SPEM1 SPHK1 SPINK6 SPMIP2 SPMIP8 SPN SPNS3 SPOCK1 SPOCK2 SPSB2 SPTBN2 SPTLC3 SRGN SSPN SSR4 SSX3 ST6GAL1 ST7L STAP1 STARD13 STAT5A STING1 STMN4 STRADB STX19 SUCNR1 SYT15 SYTL1 SYTL3 TAAR6 TAB2 TACC1 TAF1 TAFA1 TAFA2 TAGAP TAGLN2 TANK TAS2R1 TBATA TBC1D1 TBC1D10C TBCA TBX21 TCEAL7 TCIRG1 TCN2 TCP11 TDRP TESPA1 TEX26 TFAP2B TFEC TGFB1 TGIF2 TGIF2-RAB5IF TGM2 THBD THRA THSD4 THY1 TIAM2 TIFAB TIMP1 TIPE2 TLE2 TLK2 TLR2 TLR3 TLR4 TM4SF1 TM4SF4 TMBIM1 TMC3 TMC4 TMC6 TMC8 TMEM106A TMEM139 TMEM140 TMEM156 TMEM167B TMEM178A TMEM185A TMEM192 TMEM204 TMEM219 TMEM229B TMEM239 TMEM244 TMEM71 TMEM86B TMEM95 TMIGD2 TMOD4 TMPRSS5 TMSB15A TNF TNFAIP2 TNFRSF19 TNFRSF1A TNFRSF25 TNFRSF8 TNFRSF9 TNFSF10 TNFSF13 TNFSF15 TNFSF8 TNIP1 TNRC6C TNS1 TNS3 TOGARAM2 TOM1L1 TOX3 TP53TG5 TP63 TPPP2 TPRG1 TPST2 TRABD2A TRAF3IP3 TRAPPC8 TREML2 TRIM22 TRIM38 TRIM56 TRIM9 TRIML1 TRIP11 TRO TRPV2 TSACC TSPAN18 TSPAN3 TSPAN31 TSPAN32 TSPAN8 TSPY10 TSPY2 TSPY8 TSPYL2 TSR2 TTC12 TTR TUBA1A TUBGCP5 TUG1 TULP4 TXNDC8 TYR TYW3 UBA7 UBAP1L UBASH3A UBN1 UBXN10 UBXN11 UGT2B11 ULK2 UMODL1 UNC13D UNC45A UPB1 UPP1 UPRT UQCC3 USP11 USP17L8 UTY UXT VAV1 VCF2 VIM VIP VMA21 VN1R3 VNN2 VPREB3 VSIG4 VWA5A VWA5B1 WDFY4 WDR44 WFDC1 WFDC10A WFDC2 WFDC5 WNT4 WNT7B WNT8B WWC3 XAF1 XKR3 YIF1B YIPF6 ZAN ZAP70 ZBED2 ZBTB14 ZBTB18 ZBTB33 ZBTB47 ZC3H12D ZDHHC8 ZFP36L1 ZFP57 ZG16B ZNF135 ZNF182 ZNF205 ZNF217 ZNF23 ZNF24 ZNF292 ZNF300 ZNF418 ZNF490 ZNF532 ZNF565 ZNF574 ZNF608 ZNF674 ZNF705B ZNF714 ZNF718 ZNF732 ZNF765 ZNF81 ZSCAN18 ZSCAN20 ZXDB

Column: 13148_2022_1346_MOESM2_ESM.xls-TOP_100_Hypo_methylated-Gene_name
Caption: the hyper and hypomethylated genes and taken as input for generating the heatmaps (Fig. **2**)  Additional file 2. Supplementary Table 2: Differentially methylated promoter level
Genes (61): ACSL4 AIFM1 AOAH ASIP BTBD19 C2orf80 CAVIN2 CCDC141 CD200R1 CETN2 CYSLTR1 ENOX2 FAM163B FANCB FSBP GAB3 GPR183 GPX4 GRIP1 HAUS7 HDAC6 HOXB1 HUWE1 IRAK1 LAGE3 LAMP2 LDOC1 LRRC8C LRRTM2 NANOGP8 NEUROD6 NR2F2 NUP62CL NYAP2 OMG PABPC1L2B PCSK1N PLAU PLXNA3 PSMD10 RLIM RP2 RPS6KL1 RTL8A SLC15A3 SLC9A7 SPACA5 SSPN STING1 TAFA2 TM4SF1 TMEM140 TMEM167B TMEM185A UBASH3A ZC3H12D ZFP57 ZNF182 ZNF217 ZNF292 ZNF81
